Paper: PMC10634751 (part 1 of 2)
Gene lists read by software from the paper's tables and supplementary files (Rummagene). Names were converted to human gene symbols, whatever the organism studied; row order is not kept.

Column: media-1.xlsx-Table_S1-Unnamed_2
Caption: shown in Figure 3 and the full list of gene sets are detailed in **Table S2A**
Genes (1934): A1BG A2M AARS1 ABCB6 ABCC4 ABCD1 ABCE1 ABCF1 ABHD10 ABHD11 ABHD14B ABHD16A ABI1 ABLIM1 ABLIM3 ABRACL ABRAXAS2 ACAA1 ACAA2 ACAD9 ACADM ACADS ACADSB ACADVL ACAT1 ACAT2 ACBD3 ACLY ACO1 ACO2 ACOT7 ACOT9 ACOX1 ACP1 ACSL4 ACSL5 ACSS1 ACTB ACTBL2 ACTC1 ACTG1 ACTN1 ACTN4 ACTR1A ACTR2 ACTR3 ADAM10 ADCY6 ADD1 ADD3 ADH5 ADISSP ADSL AFG3L2 AFM AGFG1 AGL AGPS AGT AHCY AHCYL2 AHSA1 AHSG AHSP AIDA AIF1 AIFM1 AIMP1 AIP AK1 AK2 AK3 AKAP19 AKR1A1 AKR1B1 AKR7A2 AKT2 ALAD ALDH16A1 ALDH18A1 ALDH1A1 ALDH1B1 ALDH4A1 ALDH6A1 ALDH9A1 ALDOA ALDOC ALOX12 AMBP AMPD2 ANGPT1 ANK1 ANKS1A ANO10 ANO6 ANP32A ANXA1 ANXA11 ANXA2 ANXA3 ANXA4 ANXA5 ANXA6 ANXA7 AP1B1 AP1G1 AP1M1 AP1S2 AP2A1 AP2B1 AP2M1 AP3B1 AP3D1 AP3M1 APCS APEH APLP2 APMAP APOA1 APOA2 APOA4 APOB APOBR APOC1 APOC2 APOC3 APOD APOE APOOL APP APPL1 APPL2 APRT ARAP1 ARCN1 ARF1 ARF4 ARF5 ARF6 ARFGEF1 ARFGEF2 ARFIP1 ARHGAP1 ARHGAP10 ARHGAP17 ARHGAP18 ARHGAP21 ARHGAP4 ARHGAP45 ARHGAP6 ARHGDIA ARHGDIB ARHGEF1 ARHGEF12 ARHGEF2 ARHGEF7 ARL1 ARL3 ARL6IP5 ARL8B ARMC8 ARMCX3 ARPC1A ARPC1B ARPC2 ARPC3 ARPC4 ARPC5 ARRB1 ASAH1 ASAP1 ASAP2 ASL ASMTL ATAD3A ATE1 ATG3 ATIC ATL1 ATL3 ATOX1 ATP1A1 ATP1B3 ATP2A2 ATP2A3 ATP2C1 ATP5F1A ATP5F1B ATP5F1C ATP5F1D ATP5ME ATP5MF ATP5MG ATP5PB ATP5PD ATP5PF ATP5PO ATP6V0A1 ATP6V0D1 ATP6V1A ATP6V1B2 ATP6V1E1 ATP6V1G1 ATP6V1H ATP8A1 ATXN10 AZGP1 B2M BAG5 BAG6 BANF1 BANK1 BASP1 BAX BCAP29 BCAP31 BCKDK BCL2L13 BET1 BICD2 BID BIN2 BKGD BLMH BLVRA BLVRB BOLA2 BPGM BPNT1 BRK1 BROX BSDC1 BSG BTF3L4 BTK BZW2 C1QB C1QBP C1QC C1S C1orf116 C1orf198 C2CD2L C3 C4A C4B C4BPA C5 C6 C8B CA1 CA13 CA2 CAB39 CACYBP CAD CALCOCO1 CALD1 CALML5 CALR CALU CAMK1 CAMK2D CAND1 CANX CAP1 CAPN1 CAPNS1 CAPZA1 CAPZA2 CAPZB CARHSP1 CARMIL1 CARS1 CASP14 CASP3 CASP6 CASS4 CAST CAT CAVIN2 CBL CBR1 CCDC43 CCDC47 CCDC6 CCN2 CCNY CCS CCT2 CCT3 CCT4 CCT5 CCT6A CCT7 CCT8 CD109 CD151 CD226 CD2AP CD36 CD40LG CD46 CD47 CD63 CD82 CD84 CD9 CD99 CDC37 CDC42 CDC42BPB CDC50A CDK11A CDK5RAP3 CDS2 CDV3 CELF2 CEP170 CERS2 CES1 CFB CFH CFHR1 CFI CFL1 CHCHD3 CHD8 CHKB CHMP4A CHMP4B CHMP6 CHORDC1 CIRBP CKAP5 CKB CLASP1 CLCC1 CLCN3 CLEC11A CLEC1B CLIC1 CLIC4 CLINT1 CLIP1 CLIP2 CLTA CLTB CLTC CLU CMIP CMPK1 CMTM5 CMTM6 CNDP2 CNN2 CNP CNPY2 CNPY3 CNST COASY COG3 COMT COPA COPB1 COPB2 COPE COPG1 COPG2 COPS2 COPS3 COPS4 COPS5 COPS6 COPS7A COPS7B COPS8 COPZ1 CORO1A CORO1B CORO1C COTL1 COX4I1 COX5A COX5B COX6C COX7A2 COXFA4 CP CPNE1 CPNE3 CPPED1 CPT1A CPT2 CPXM1 CRACD CRAT CRK CRKL CRLF3 CRYL1 CRYZ CS CSE1L CSK CSNK2A1 CSNK2A2 CSNK2B CSRP1 CSTA CSTB CTDSPL CTPS1 CTSA CTSC CTSD CTSG CTSW CTTN CUL2 CUL3 CUTA CYB561D2 CYB5B CYB5R1 CYB5R3 CYC1 CYCS CYFIP1 CYFIP2 CYRIB CYTH2 CZIB DAAM1 DAB2 DAG1 DAP DAPP1 DARS1 DBI DBN1 DBNL DBT DCD DCTD DCTN1 DCTN2 DCTN3 DCTN4 DCTN6 DCUN1D1 DDAH2 DDB1 DDOST DDT DDX1 DDX19A DDX3X DDX6 DECR1 DENND3 DENR DERA DGKA DGKG DHCR7 DHRS4 DHRS7 DHX29 DIABLO DIAPH1 DLAT DLD DLGAP4 DLST DMTN DNAJA1 DNAJA2 DNAJB11 DNAJB6 DNAJC10 DNAJC3 DNM1 DNM1L DNM2 DNM3 DNPH1 DOCK10 DOCK11 DOCK5 DOCK8 DOK1 DOK2 DOK3 DPP3 DPYSL2 DSC1 DSG1 DSP DSTN DTD1 DTYMK DUSP22 DUSP3 DYNC1H1 DYNC1I2 DYNC1LI1 DYNLL1 EBP ECE1 ECH1 ECHDC1 ECHS1 ECM1 ECPAS EEA1 EEF1A1 EEF1B2 EEF1D EEF1E1 EEF1G EEF2 EFHD2 EFNB1 EGF EHBP1L1 EHD1 EHD3 EHD4 EIF1 EIF1AY EIF2A EIF2B1 EIF2B2 EIF2B3 EIF2S1 EIF2S2 EIF2S3 EIF3A EIF3B EIF3C EIF3D EIF3E EIF3F EIF3G EIF3H EIF3I EIF3J EIF3K EIF3L EIF3M EIF4A1 EIF4A2 EIF4B EIF4E EIF4G1 EIF4G2 EIF4G3 EIF4H EIF5 EIF5A EIF6 ELMO1 ELOC ELOVL7 EMC1 EMC2 EMD EMILIN1 EML2 EML4 ENDOD1 ENO1 ENO2 ENOPH1 ENPP4 ENSA EPB41 EPB41L3 EPB42 EPDR1 EPHX2 EPN1 EPRS1 EPS15 EPS15L1 ERAP1 ERBIN ERGIC1 ERLIN2 ERO1A ERP29 ERP44 ESAM ESD ESYT1 ESYT2 ETF1 ETFA ETFB ETHE1 EXOC2 EXOC4 EXOC5 EXOC8 EZR F11R F12 F13A1 F2 F5 F8A1 F9 FABP5 FAF2 FAH FAM114A2 FAM120A FAM162A FAM177A1 FAM234A FAM3C FARSA FARSB FASN FCER1G FCGR2A FDPS FDXR FECH FERMT3 FES FGA FGB FGD3 FGFR1OP2 FGG FH FHIP2A FHL1 FHOD1 FKBP15 FKBP1A FKBP2 FKBP3 FKBP4 FKBP5 FLII FLNA FLNC FLOT1 FLOT2 FN1 FN3K FN3KRP FNBP1L FNTA FRMD4B FSTL1 FTH1 FTL FUT8 FXR1 FYB1 FYCO1 G3BP1 G3BP2 G6PD GALNT1 GALNT2 GANAB GAPDH GAPVD1 GART GAS2L1 GATM GBE1 GBF1 GC GCA GCLM GCN1 GDI1 GDI2 GET3 GFPT1 GFUS GGCT GGH GIT1 GK GLB1 GLG1 GLO1 GLOD4 GLRX3 GLS GLTP GLUD1 GMFB GMFG GMPPA GMPPB GMPR GMPR2 GNA13 GNAI2 GNAQ GNAS GNAZ GNB1 GNB2 GNB4 GNB5 GNG11 GOLGA2 GOLGA3 GOLGB1 GORASP2 GOT1 GOT2 GP1BA GP1BB GP5 GP6 GP9 GPD1L GPD2 GPI GPS1 GPX1 GPX4 GPX7 GRAP2 GRB2 GRHPR GRIPAP1 GRK2 GRK6 GRPEL1 GSK3B GSN GSPT1 GSR GSS GSTK1 GSTM1 GSTM2 GSTM3 GSTM4 GSTO1 GSTP1 GSTT1 GTPBP2 GUCY1A1 GUCY1B1 GUSB GYG1 H1-2 H1-5 H2AC14 H2BC13 H3-7 H4C1 HADH HADHA HADHB HAGH HARS1 HBA1 HBB HBD HBG1 HBG2 HBM HCLS1 HDAC6 HDGF HDHD2 HDLBP HEBP1 HEBP2 HECTD3 HGS HIBADH HIBCH HINT1 HINT2 HK1 HLA-A HLA-B HLA-C HLA-E HM13 HMGB1 HMGB2 HMGCL HNRNPA1 HNRNPA2B1 HNRNPA3 HNRNPDL HNRNPF HNRNPH1 HNRNPK HOOK3 HP HPCAL1 HPR HPRT1 HPSE HPX HRG HSD17B10 HSD17B12 HSD17B4 HSP90AA1 HSP90AB1 HSP90B1 HSPA1B HSPA4 HSPA5 HSPA8 HSPA9 HSPB1 HSPD1 HSPE1 HSPH1 HTT HUWE1 HYOU1 IARS2 ICAM2 IDE IDH1 IDH2 IDH3A IFT25 IGF2BP2 IGL IGLL5 IKBKG ILK IMMT IMPA1 IMPDH2 INF2 INPP4B INPP5A INPP5B INPP5D INPPL1 IPO5 IPO7 IPO9 IQGAP1 IQGAP2 IRAG1 IRAG2 IRAK4 ISOC1 IST1 ITGA2 ITGA2B ITGA5 ITGA6 ITGB1 ITGB3 ITGB5 ITIH1 ITIH2 ITIH4 ITPR1 ITPR2 ITPRID2 ITSN2 IVD JAGN1 JAK3 JAM3 KALRN KARS1 KGD4 KIAA0513 KIF13B KIF2A KIF5B KLC1 KLKB1 KNG1 KPNA1 KPNA3 KPNA4 KPNB1 KRAS KRT6B KSR1 KTN1 LACRT LAMB1 LAMC1 LAMP1 LAMP2 LAMTOR1 LAMTOR2 LAMTOR3 LAMTOR5 LANCL1 LAP3 LARS1 LASP1 LAT LCP1 LCP2 LDHA LDHB LDLRAP1 LETM1 LGALS1 LGALS3BP LGALSL LHFPL2 LIMA1 LIMD2 LIMS1 LMAN1 LMAN2 LMNA LMNB1 LOC102724197 LONP1 LPCAT3 LPP LRBA LRG1 LRPPRC LRRC32 LRRC47 LRRC59 LRRC8D LRRFIP1 LRRFIP2 LSM1 LSP1 LTA4H LTBP1 LTF LUM LXN LY6G6F LYN LYPLA1 LYPLA2 LYPLAL1 LZIC M6PR MACF1 MADD MAGED2 MAGT1 MAN2A1 MAN2B1 MANF MAOB MAP1A MAP1B MAP2K2 MAP2K3 MAP3K5 MAP4 MAP4K2 MAPK1 MAPK14 MAPKAPK2 MAPKAPK3 MAPRE1 MAPRE2 MAT2A MAVS MBLAC2 MBNL1 MBOAT2 MBP MCFD2 MCTS1 MCU MDH1 MDH2 ME1 ME2 MEAK7 MEMO1 MESD METAP2 MFF MFN2 MFSD6 MGLL MICAL1 MICU1 MICU2 MIF MINDY1 MLEC MMP1 MMRN1 MOB1A MOB4 MOGS MON2 MOSPD2 MPI MPO MPP1 MPRIP MPST MSN MSRA MT-CO2 MT-CO3 MTAP MTCH2 MTDH MTHFD1 MTM1 MTMR12 MTPN MTSS1 MTURN MVP MYCBP MYCBP2 MYCT1 MYDGF MYH10 MYH14 MYH7B MYH9 MYL12A MYL3 MYL4 MYL6 MYL9 MYLK MYO18A MYO1C MYO5A MYO9B NAA10 NACA NAE1 NAGK NAMPT NANS NAP1L1 NAP1L4 NAPA NAPG NAPRT NBEAL2 NCK2 NCKAP1 NCKAP1L NCKIPSD NCSTN NDUFA10 NDUFA13 NDUFA5 NDUFA6 NDUFA8 NDUFA9 NDUFAB1 NDUFB10 NDUFB5 NDUFB7 NDUFB8 NDUFB9 NDUFS1 NDUFS2 NDUFS3 NDUFS6 NDUFS7 NDUFV1 NDUFV2 NEK7 NENF NEXN NFKB1 NHERF1 NHLRC2 NIBAN1 NID1 NID2 NIPSNAP2 NIPSNAP3A NIT1 NIT2 NLRX1 NME1 NME2 NMT1 NNT NPEPPS NPL NPLOC4 NQO2 NRBP1 NRDC NSF NSFL1C NT5C3A NUCB1 NUCB2 NUCLEOLIN NUDC NUDT3 NUDT5 NUMB NUTF2 OCIAD1 OGDH OLA1 OPA1 OPLAH OPTN ORAI1 ORM1 ORM2 ORMDL3 OSBP OSBP2 OSBPL3 OSBPL8 OSTF1 OTUB1 OXCT1 OXR1 OXSR1 P2RX1 P3H1 P4HB PA2G4 PABPC1 PACS1 PACSIN2 PAFAH1B1 PAFAH1B2 PAICS PAIP1 PAK2 PANX1 PARD3 PARK7 PARVB PAWR PBDC1 PCBP1 PCBP2 PCCA PCMT1 PCSK6 PCYOX1L PDAP1 PDCD10 PDCD6 PDCD6IP PDE2A PDE3A PDE5A PDHA1 PDHB PDIA3 PDIA4 PDIA5 PDIA6 PDK1 PDLIM1 PDLIM5 PDLIM7 PDXDC1 PDZK1IP1 PEA15 PEBP1 PECAM1 PEF1 PEPD PF4 PF4V1 PFAS PFDN1 PFDN2 PFDN5 PFDN6 PFKL PFKP PFN1 PGAM1 PGD PGK1 PGLS PGM1 PGM2 PGP PGRMC1 PGRMC2 PHB1 PHB2 PHGDH PHPT1 PI4KA PICALM PIGR PIK3CB PIK3CG PIK3R1 PIK3R6 PIN1 PIP PIP4K2A PIP4K2B PIP4K2C PIP5K1C PITHD1 PITPNA PITPNB PITPNM2 PITRM1 PKHD1L1 PKM PKN1 PKN2 PLA2G4A PLAA PLCB2 PLCG2 PLEC PLEK PLEKHO2 PLG PLIN3 PLP2 PLPBP PLS3 PLXDC2 PLXNA4 PLXNB2 PMVK PNKD PNP PON1 PON2 POTEJ PPA1 PPA2 PPBP PPCS PPIA PPIB PPID PPIF PPM1A PPM1F PPM1L PPME1 PPP1CA PPP1CB PPP1CC PPP1R12A PPP1R12C PPP1R14A PPP1R7 PPP1R9B PPP2CA PPP2R1A PPP2R2A PPP2R5A PPP3CA PPP3R1 PPP5C PPP6C PPP6R1 PPP6R3 PPT1 PRDX1 PRDX2 PRDX3 PRDX4 PRDX5 PRDX6 PREP PRKAA1 PRKAB2 PRKACA PRKACB PRKAR1A PRKAR1B PRKAR2A PRKAR2B PRKCA PRKCB PRKCD PRKCQ PRKCSH PRKG1 PRMT5 PRNP PROS1 PROSER2 PRPS1 PRPS2 PRPSAP1 PRPSAP2 PRRC1 PRTFDC1 PRTN3 PRUNE1 PRUNE2 PSAP PSMA1 PSMA2 PSMA3 PSMA4 PSMA5 PSMA6 PSMA7 PSMB1 PSMB10 PSMB2 PSMB3 PSMB4 PSMB5 PSMB6 PSMB7 PSMB8 PSMB9 PSMC1 PSMC2 PSMC3 PSMC4 PSMC5 PSMC6 PSMD1 PSMD10 PSMD11 PSMD12 PSMD13 PSMD14 PSMD2 PSMD3 PSMD4 PSMD5 PSMD6 PSMD7 PSMD9 PSME1 PSME2 PSMF1 PSTPIP2 PTBP1 PTGES3 PTGR1 PTGS1 PTK2 PTK2B PTMA PTP4A2 PTPA PTPN1 PTPN11 PTPN12 PTPN18 PTPN23 PTPN6 PTPN7 PTPRA PTPRC PTPRJ PURA PYGB PYGL PYM1 PZP QDPR QSOX1 RAB10 RAB11A RAB11B RAB11FIP3 RAB14 RAB18 RAB1A RAB1B RAB21 RAB27B RAB2A RAB2B RAB30 RAB32 RAB35 RAB37 RAB38 RAB3C RAB3GAP1 RAB3GAP2 RAB4A RAB4B RAB5A RAB5B RAB5C RAB6A RAB6B RAB7A RAB8A RAB8B RABGAP1 RAC1 RAC2 RAD23A RAD23B RALA RALB RAN RANBP1 RAP1B RAP1GAP2 RAP1GDS1 RAP2B RARRES2 RARS1 RASA1 RASA3 RASGRP2 RBX1 RCN2 RDH11 RDX REEP5 RELCH RENBP REPS2 RER1 RGCC RGPD4 RGS10 RGS18 RGS6 RHEB RHOA RHOC RHOF RHOG RIMOC1 RIN3 RIPOR3 RMDN1 RNASEL RNASET2 RNH1 RNPEP ROCK1 ROCK2 RP2 RPIA RPLP2 RPN1 RPN2 RPS12 RPS21 RPS6KA1 RPSA RRAS RRBP1 RSU1 RTCB RTN1 RTN2 RTN3 RTN4 RTRAF RUFY1 RUVBL1 RUVBL2 S100A4 S100A6 S100A7 S100A8 S100A9 S100P SACM1L SAMD14 SAMD9 SAMM50 SAR1A SBSN SCAMP2 SCAMP3 SCARF1 SCCPDH SCFD1 SCP2 SCPEP1 SCRN1 SCYL2 SDF2L1 SDHA SDHB SEC11A SEC13 SEC14L5 SEC22B SEC23A SEC23IP SEC24C SEC24D SEC31A SELENBP1 SELENOT SELP SEMA4D SEPTIN11 SEPTIN2 SEPTIN5 SEPTIN6 SEPTIN7 SEPTIN9 SERBP1 SERPINA1 SERPINA3 SERPINA4 SERPINA6 SERPINB1 SERPINB3 SERPINB6 SERPINB9 SERPINC1 SERPIND1 SERPINE1 SERPINE2 SERPINF1 SERPINF2 SERPING1 SERPINH1 SET SFN SFXN1 SFXN3 SGO2 SGTA SH3BGRL SH3BGRL2 SH3BGRL3 SH3GL1 SH3GLB1 SH3GLB2 SH3PXD2A SH3PXD2B SHMT1 SHMT2 SHROOM3 SIAE SKAP2 SKIC8 SKP1 SLA2 SLAIN2 SLC16A3 SLC25A1 SLC25A11 SLC25A15 SLC25A24 SLC25A3 SLC25A5 SLC25A6 SLC27A4 SLC2A1 SLC2A3 SLC3A2 SLC44A1 SLC44A2 SLC4A1 SLC9A1 SLC9A9 SLFN14 SLK SLMAP SMAD9 SMAP1 SMIM1 SMS SMTN SMYD3 SNAP23 SNAP29 SNCA SND1 SNTB1 SNX12 SNX17 SNX2 SNX3 SNX4 SNX5 SNX6 SNX9 SOD1 SOD2 SORD SORT1 SPAG9 SPARC SPCS2 SPCS3 SPECC1 SPTA1 SPTAN1 SPTB SPTBN1 SPTLC1 SPTLC2 SQOR SQSTM1 SRC SRGN SRI SRM SRPRA SRPRB SSBP1 SSR1 SSR4 ST13 ST3GAL6 ST6GAL1 STAM STAMBP STAT1 STAT3 STAT5A STAT5B STEAP3 STIM1 STING1 STIP1 STK10 STK24 STK38 STK39 STK4 STMN1 STOM STOML2 STON2 STRAP STRN STRN3 STT3A STT3B STX11 STX12 STX4 STX7 STXBP1 STXBP2 STXBP3 STXBP5 SUCLA2 SUCLG1 SUCLG2 SUGT1 SULT1A1 SULT1A4 SUMF2 SUMO2 SURF4 SUSD1 SVIL SYK SYNCRIP SYTL4 TACC1 TACC3 TAGLN2 TALDO1 TANGO2 TAOK1 TAOK3 TAP1 TARS1 TBC1D10B TBC1D13 TBC1D15 TBC1D23 TBC1D5 TBC1D9B TBCA TBCB TBK1 TBL2 TBXAS1 TC2N TCP1 TDRP TEC TECR TESC TEX264 TF TFG TFRC TGFB1 TGFB1I1 TGFBI TGOLN2 THBS1 TIMM44 TIMM9 TIMP1 TIMP3 TIPRL TJP2 TKFC TKT TLN1 TLN2 TM9SF2 TM9SF3 TM9SF4 TMED10 TMED2 TMED3 TMED4 TMED5 TMED7 TMED8 TMED9 TMEM165 TMEM40 TMEM41B TMEM43 TMEM63A TMOD3 TMSB10 TMSB4X TMT1A TMX1 TMX3 TNIK TNPO1 TNS1 TOLLIP TOM1L2 TOMM22 TOMM70 TOR1A TOR1AIP2 TOR4A TPD52 TPD52L2 TPI1 TPM1 TPM3 TPM4 TPP1 TPP2 TPST2 TPT1 TRAP1 TRAPPC3 TREML1 TRIM25 TRIM58 TRIP10 TRPC6 TSC22D4 TSG101 TSN TSNAX TSPAN15 TSPAN33 TSPAN9 TSPO TST TTC1 TTC27 TTK TTLL12 TTR TTYH3 TUBA1B TUBA1C TUBA4A TUBA8 TUBB TUBB1 TUBB4B TUBB6 TUBB8 TUBG2 TUFM TWF2 TXN TXNDC12 TXNDC17 TXNDC5 TXNL1 TXNRD1 TXNRD2 TYMP UACA UBA1 UBA3 UBA5 UBA52 UBA6 UBA7 UBAP2L UBASH3B UBE2F UBE2H UBE2J1 UBE2K UBE2L3 UBE2M UBE2N UBE2O UBE2V1 UBE2V2 UBE3C UBL4A UBQLN1 UBR1 UBR4 UCHL3 UFC1 UFL1 UFM1 UGGT1 UGP2 UMAD1 UMPS UNC13D UNC45A UPF1 UQCR10 UQCRB UQCRC1 UQCRC2 UQCRFS1 UQCRQ UROD USO1 USP14 USP15 USP24 USP4 USP47 USP5 USP7 USP9X UTRN UXS1 VAMP3 VAMP7 VAMP8 VAPA VAPB VARS1 VASP VAV1 VBP1 VCL VCP VCPIP1 VDAC1 VDAC2 VDAC3 VEGFC VIL1 VIM VIPAS39 VIRMA VPS13A VPS13C VPS25 VPS26B VPS28 VPS29 VPS33B VPS35 VPS37A VPS37B VPS45 VPS4A VPS4B VPS52 VSIR VTA1 VTI1B VTN VWA5A VWF WARS1 WAS WASF1 WASF2 WASF3 WASHC2C WBP2 WDFY1 WDR1 WDR11 WDR44 WIPF1 WIPI2 WNK1 XIRP2 XPNPEP1 XPO1 XPO7 XYLT2 YARS1 YES1 YOD1 YWHAB YWHAE YWHAG YWHAH YWHAQ YWHAZ ZC3HAV1 ZMPSTE24 ZNF185 ZW10 ZYX ZZEF1

Column: media-1.xlsx-Table_S2-Unnamed_2
Caption: shown in Figure 3 and the full list of gene sets are detailed in **Table S2A**
Genes (1309): A1BG A2M AARS1 ABCC4 ABCF1 ABHD10 ABHD11 ABHD14B ABHD16A ABI1 ABRACL ACADM ACADSB ACADVL ACAT2 ACBD3 ACLY ACO1 ACO2 ACOT7 ACOX1 ACP1 ACSL4 ACSL5 ACSS1 ACTB ACTBL2 ACTC1 ACTG1 ACTN1 ACTN4 ACTR1A ACTR2 ACTR3 ADAM10 ADCY6 ADD1 ADD3 ADH5 ADSL AGPS AHCY AHCYL2 AHSA1 AHSG AIFM1 AIMP1 AIP AK1 AK2 AK3 AKAP19 AKR1A1 AKR7A2 ALAD ALDH16A1 ALDH1A1 ALDH9A1 ALDOA ALDOC ALOX12 AMPD2 ANGPT1 ANK1 ANO6 ANXA1 ANXA11 ANXA2 ANXA3 ANXA4 ANXA5 ANXA6 ANXA7 AP1B1 AP1G1 AP1M1 AP1S2 AP2A1 AP2B1 AP2M1 AP3B1 AP3D1 APEH APLP2 APP APPL1 APPL2 APRT ARAP1 ARCN1 ARF1 ARF4 ARF6 ARFGEF1 ARFIP1 ARHGAP1 ARHGAP18 ARHGAP45 ARHGAP6 ARHGDIA ARHGDIB ARHGEF12 ARL1 ARL6IP5 ARL8B ARPC1B ARPC2 ARPC3 ARPC4 ARPC5 ARRB1 ASAH1 ASAP1 ASAP2 ASL ATE1 ATG3 ATIC ATL1 ATL3 ATP1A1 ATP1B3 ATP2A2 ATP2A3 ATP2C1 ATP5F1A ATP5F1B ATP5F1C ATP5F1D ATP5MF ATP5MG ATP5PB ATP5PD ATP5PF ATP5PO ATP6V0A1 ATP6V0D1 ATP6V1A ATP6V1B2 ATP6V1E1 ATP6V1G1 ATP6V1H ATP8A1 B2M BAG5 BANF1 BAX BCAP31 BICD2 BID BIN2 BKGD BLMH BLVRA BLVRB BRK1 BROX BSG BTK C1QBP C1orf116 C1orf198 C3 C4A CA1 CA13 CA2 CAB39 CACYBP CAD CALCOCO1 CALD1 CALR CALU CAMK1 CAND1 CANX CAP1 CAPN1 CAPNS1 CAPZA1 CAPZA2 CAPZB CARS1 CASP3 CASP6 CASS4 CAST CAT CAVIN2 CBR1 CCDC6 CCS CCT2 CCT3 CCT4 CCT5 CCT6A CCT7 CCT8 CD109 CD226 CD2AP CD36 CD40LG CD47 CD63 CD82 CD84 CD9 CD99 CDC37 CDC42 CDC42BPB CDC50A CDS2 CDV3 CELF2 CERS2 CFB CFH CFL1 CHCHD3 CHD8 CHMP4A CHMP4B CHMP6 CIRBP CKAP5 CLEC1B CLIC1 CLIC4 CLINT1 CLIP1 CLIP2 CLTA CLTB CLTC CLU CMIP CMPK1 CMTM5 CNDP2 CNN2 CNP CNPY2 CNST COPA COPB1 COPB2 COPE COPG1 COPG2 COPS2 COPS3 COPS4 COPS5 COPS7A COPS8 COPZ1 CORO1A CORO1B CORO1C COTL1 COX4I1 COX5A COX5B COX6C COX7A2 COXFA4 CP CPNE1 CPNE3 CPPED1 CPT1A CRACD CRKL CRLF3 CS CSE1L CSK CSNK2A1 CSNK2B CSRP1 CSTB CTSA CTSC CTSD CTSW CTTN CUL2 CUTA CYB5B CYB5R1 CYB5R3 CYC1 CYFIP1 CYRIB CZIB DAAM1 DAB2 DAG1 DAP DAPP1 DARS1 DBI DBN1 DBNL DCD DCTN1 DCTN2 DCUN1D1 DDAH2 DDB1 DDOST DDT DDX3X DDX6 DECR1 DENND3 DENR DERA DHCR7 DHRS7 DIABLO DIAPH1 DLD DLST DMTN DNAJA1 DNAJA2 DNAJB11 DNM1 DNM1L DNM2 DOCK10 DOK1 DOK2 DOK3 DPP3 DPYSL2 DSTN DTYMK DUSP3 DYNC1H1 DYNLL1 EBP ECE1 ECH1 ECHS1 ECM1 EEA1 EEF1A1 EEF1B2 EEF1D EEF1G EEF2 EGF EHD1 EHD3 EHD4 EIF1 EIF2S1 EIF2S2 EIF2S3 EIF3B EIF3C EIF3E EIF3F EIF3G EIF3H EIF3I EIF3J EIF3L EIF4A1 EIF4B EIF4E EIF4G1 EIF4G2 EIF4H EIF5 EIF5A EIF6 ELOC EMD EMILIN1 EML2 ENDOD1 ENO1 ENO2 ENSA EPB41 EPB41L3 EPHX2 EPRS1 EPS15 EPS15L1 ERAP1 ERBIN ERP29 ERP44 ESAM ESD ESYT1 ESYT2 ETFA ETFB ETHE1 F11R F13A1 F2 F5 FABP5 FAH FAM114A2 FAM162A FARSA FARSB FASN FCER1G FCGR2A FDPS FERMT3 FGA FGB FGD3 FGFR1OP2 FGG FH FHIP2A FHL1 FHOD1 FKBP15 FKBP1A FKBP3 FLII FLNA FLNC FLOT1 FLOT2 FN1 FN3K FN3KRP FNBP1L FSTL1 FTH1 FUT8 FYB1 G6PD GANAB GAPDH GAPVD1 GBE1 GCA GCLM GDI1 GDI2 GET3 GGH GIT1 GK GLB1 GLO1 GLOD4 GLRX3 GLS GLTP GLUD1 GMFG GMPPA GMPPB GMPR GNA13 GNAI2 GNAQ GNAS GNAZ GNB1 GNB2 GNB4 GNG11 GOLGA2 GORASP2 GOT1 GOT2 GP1BA GP1BB GP5 GP6 GP9 GPD2 GPI GPS1 GPX1 GPX4 GRAP2 GRB2 GRHPR GRIPAP1 GSN GSPT1 GSR GSS GSTK1 GSTM1 GSTM2 GSTM3 GSTO1 GSTP1 GTPBP2 GUCY1A1 GUCY1B1 GYG1 H4C1 HADH HADHA HADHB HAGH HARS1 HCLS1 HDGF HDHD2 HGS HIBADH HIBCH HINT1 HINT2 HK1 HLA-A HLA-B HLA-C HM13 HNRNPF HNRNPK HOOK3 HP HPCAL1 HPRT1 HPSE HPX HRG HSD17B10 HSD17B12 HSD17B4 HSP90AA1 HSP90AB1 HSP90B1 HSPA1B HSPA4 HSPA5 HSPA8 HSPA9 HSPB1 HSPD1 HSPE1 HSPH1 HYOU1 ICAM2 IDH1 IDH2 IDH3A IGF2BP2 IGL IKBKG ILK IMMT IMPA1 IMPDH2 INF2 INPP4B IPO5 IPO7 IQGAP2 IRAG1 IRAK4 ISOC1 IST1 ITGA2 ITGA2B ITGA6 ITGB1 ITGB3 ITIH4 ITPR1 ITPR2 IVD JAM3 KALRN KARS1 KIAA0513 KIF2A KIF5B KLC1 KNG1 KPNA1 KPNA3 KPNB1 KRAS KTN1 LAMC1 LAMP1 LAMTOR1 LAMTOR5 LAP3 LARS1 LASP1 LCP1 LCP2 LDHA LDHB LGALS1 LGALS3BP LGALSL LHFPL2 LIMA1 LIMS1 LMAN1 LMAN2 LMNA LONP1 LPP LRBA LRPPRC LRRC59 LRRFIP1 LRRFIP2 LTA4H LTBP1 LTF LXN LY6G6F LYN LYPLA1 LYPLAL1 LZIC M6PR MACF1 MADD MAGED2 MAN2A1 MANF MAOB MAP1A MAP2K2 MAP2K3 MAP4 MAPK1 MAPK14 MAPKAPK2 MAPRE1 MAPRE2 MAVS MBLAC2 MCTS1 MCU MDH1 MDH2 ME1 ME2 MEMO1 MESD MGLL MICAL1 MIF MINDY1 MLEC MMP1 MMRN1 MOB1A MOB4 MPI MPRIP MPST MSN MSRA MT-CO2 MTAP MTDH MTHFD1 MTM1 MTMR12 MTPN MTSS1 MVP MYCBP MYDGF MYH14 MYH9 MYL12A MYL6 MYL9 MYLK MYO18A MYO1C NAA10 NACA NAE1 NAP1L1 NAP1L4 NAPA NAPG NAPRT NBEAL2 NCK2 NCKAP1 NCKAP1L NCKIPSD NDUFA10 NDUFA9 NDUFAB1 NDUFB9 NDUFS1 NDUFS6 NENF NEXN NHERF1 NHLRC2 NIBAN1 NID1 NID2 NIPSNAP3A NLRX1 NME1 NME2 NMT1 NNT NPEPPS NPLOC4 NQO2 NRBP1 NSF NSFL1C NT5C3A NUCB1 NUCB2 NUDC NUDT3 NUDT5 NUTF2 OGDH OLA1 OPA1 OPTN ORM1 OSBP OSTF1 OTUB1 OXCT1 OXR1 OXSR1 P4HB PA2G4 PABPC1 PACS1 PACSIN2 PAFAH1B1 PAFAH1B2 PAICS PAK2 PANX1 PARK7 PARVB PAWR PCBP1 PCBP2 PCMT1 PCSK6 PCYOX1L PDAP1 PDCD10 PDCD6 PDCD6IP PDE3A PDE5A PDHA1 PDHB PDIA3 PDIA4 PDIA5 PDIA6 PDK1 PDLIM1 PDLIM5 PDLIM7 PEA15 PEBP1 PECAM1 PEF1 PEPD PF4 PFDN1 PFDN5 PFDN6 PFKL PFKP PFN1 PGAM1 PGD PGK1 PGLS PGM1 PGM2 PGRMC1 PHB1 PHB2 PICALM PIK3CB PIK3R1 PIN1 PIP4K2A PITPNB PKHD1L1 PKM PKN2 PLA2G4A PLAA PLCB2 PLCG2 PLEC PLEK PLEKHO2 PLG PLIN3 PLPBP PLS3 PLXDC2 PNP POTEJ PPA1 PPA2 PPBP PPCS PPIA PPIB PPIF PPM1A PPM1F PPME1 PPP1CA PPP1CB PPP1CC PPP1R12A PPP1R7 PPP1R9B PPP2CA PPP2R1A PPP2R2A PPP3CA PPP3R1 PPP5C PPP6C PPP6R1 PPP6R3 PRDX1 PRDX2 PRDX3 PRDX4 PRDX5 PRDX6 PREP PRKAA1 PRKACA PRKAR1A PRKAR2B PRKCA PRKCB PRKCD PRKCQ PRKCSH PRKG1 PROS1 PRPS1 PRPSAP2 PRTFDC1 PRUNE1 PSAP PSMA1 PSMA2 PSMA3 PSMA4 PSMA5 PSMA6 PSMA7 PSMB1 PSMB10 PSMB2 PSMB3 PSMB4 PSMB7 PSMB8 PSMB9 PSMC1 PSMC2 PSMC3 PSMC4 PSMC5 PSMC6 PSMD1 PSMD10 PSMD11 PSMD12 PSMD13 PSMD14 PSMD2 PSMD3 PSMD4 PSMD5 PSMD6 PSMD7 PSMD9 PSME1 PSME2 PSMF1 PSTPIP2 PTBP1 PTGES3 PTGS1 PTK2 PTP4A2 PTPA PTPN1 PTPN11 PTPN12 PTPN6 PTPRC PTPRJ PYGB PYGL PYM1 QDPR RAB10 RAB11A RAB11FIP3 RAB14 RAB18 RAB1A RAB1B RAB21 RAB27B RAB2A RAB2B RAB32 RAB35 RAB3GAP1 RAB3GAP2 RAB4A RAB5B RAB5C RAB6A RAB6B RAB7A RAB8A RAB8B RABGAP1 RAC1 RAC2 RAD23B RALB RAN RANBP1 RAP1B RAP1GAP2 RAP1GDS1 RAP2B RARRES2 RARS1 RASA1 RASA3 RASGRP2 RDH11 RDX RENBP RER1 RGCC RGS10 RGS18 RHEB RHOA RHOC RHOG RIMOC1 RNH1 ROCK1 ROCK2 RP2 RPLP2 RPN1 RPN2 RPS12 RPS6KA1 RPSA RRAS RRBP1 RSU1 RTCB RTN1 RTN3 RTN4 RUFY1 RUVBL1 RUVBL2 S100A4 S100A6 S100A8 S100A9 SACM1L SAR1A SCAMP2 SCFD1 SCP2 SCYL2 SDF2L1 SDHA SDHB SEC11A SEC13 SEC22B SEC23A SEC24C SEC31A SELP SEMA4D SEPTIN11 SEPTIN2 SEPTIN5 SEPTIN6 SEPTIN7 SEPTIN9 SERPINA1 SERPINA3 SERPINB1 SERPINB6 SERPINB9 SERPINC1 SERPINE1 SERPINE2 SERPINF1 SERPINH1 SFXN1 SFXN3 SGO2 SGTA SH3BGRL SH3BGRL2 SH3BGRL3 SH3GL1 SH3GLB1 SH3GLB2 SHMT2 SIAE SKAP2 SKP1 SLA2 SLAIN2 SLC25A1 SLC25A11 SLC25A24 SLC25A3 SLC25A5 SLC25A6 SLC2A3 SLC44A1 SLC4A1 SLC9A1 SLC9A9 SLFN14 SLK SLMAP SMTN SNAP23 SNAP29 SNCA SND1 SNTB1 SNX12 SNX2 SNX3 SNX6 SNX9 SOD1 SOD2 SORT1 SPARC SPCS2 SPECC1 SPTAN1 SPTBN1 SRC SRGN SRI SSBP1 SSR1 SSR4 ST13 ST3GAL6 STAM STAT1 STAT3 STAT5B STEAP3 STIM1 STIP1 STK10 STK24 STK38 STK39 STK4 STOML2 STON2 STRAP STRN STRN3 STT3A STT3B STX11 STX7 STXBP2 STXBP3 STXBP5 SUCLG1 SUCLG2 SUGT1 SULT1A1 SULT1A4 SUMO2 SUSD1 SYK SYNCRIP SYTL4 TACC1 TAGLN2 TALDO1 TANGO2 TAOK1 TAOK3 TAP1 TARS1 TBC1D15 TBCA TBCB TBXAS1 TCP1 TDRP TESC TEX264 TF TFG TGFB1 TGFB1I1 TGOLN2 THBS1 TIMP1 TIPRL TJP2 TKFC TKT TLN1 TLN2 TM9SF2 TM9SF3 TMED10 TMED2 TMED4 TMED8 TMED9 TMEM165 TMEM40 TMEM63A TMOD3 TMSB4X TMX1 TMX3 TNIK TNPO1 TOLLIP TOM1L2 TOMM22 TOMM70 TOR4A TPD52 TPD52L2 TPI1 TPM1 TPM3 TPM4 TPP1 TPP2 TPST2 TPT1 TRAP1 TREML1 TRIM58 TRIP10 TRPC6 TSC22D4 TSG101 TSN TSPAN33 TSPAN9 TST TTLL12 TTR TUBA1B TUBA1C TUBA4A TUBA8 TUBB TUBB1 TUBB4B TUFM TWF2 TXN TXNDC12 TXNDC17 TXNDC5 TXNL1 TXNRD1 TYMP UACA UBA1 UBA5 UBA52 UBA6 UBA7 UBASH3B UBE2H UBE2J1 UBE2K UBE2L3 UBE2M UBE2N UBE2O UBE2V1 UBE2V2 UBE3C UBL4A UBR4 UCHL3 UFC1 UFM1 UGGT1 UGP2 UNC13D UNC45A UQCRB UQCRC1 UQCRC2 UQCRFS1 UROD USO1 USP14 USP15 USP47 USP5 USP9X UTRN VAMP3 VAMP7 VAMP8 VAPA VAPB VARS1 VASP VAV1 VBP1 VCL VCP VDAC1 VDAC2 VDAC3 VIL1 VIM VPS13A VPS13C VPS26B VPS28 VPS35 VPS37B VPS4B VSIR VTA1 VTI1B VTN VWA5A VWF WARS1 WAS WASF2 WBP2 WDFY1 WDR1 WDR44 WIPF1 XPNPEP1 XPO1 XPO7 YARS1 YOD1 YWHAB YWHAE YWHAG YWHAH YWHAQ YWHAZ ZC3HAV1 ZMPSTE24 ZNF185 ZYX ZZEF1
